Paper: PMC5787419 (part 1 of 5)
Gene lists read by software from the paper's tables and supplementary files (Rummagene). Names were converted to human gene symbols, whatever the organism studied; row order is not kept.

Column: oncotarget-09-1063-s005.xlsx-Table_S4-Unnamed_28
Caption: on the p-value for the test. We listed the results for all tissues in **Supplementary Table 4**
Genes (7): DMRT2, GYPA, H2BC11, KISS1R, MSC, NFKBIB, SPIRE1

Column: oncotarget-09-1063-s005.xlsx-Table_S4-Unnamed_82
Caption: on the p-value for the test. We listed the results for all tissues in **Supplementary Table 4**
Genes (7): ARHGEF10, CNTN2, EOMES, JUN, NEDD4L, PARP10, SLC12A4

Column: oncotarget-09-1063-s002.xlsx-Adipose_GO-Table_S1_1_The_liquid_associated_gene_pairs_sorted_by_their_appearance_times_for_the_Adipose_tissue_at_GO_terms
Caption: pairs of all tissues based on GO terms and KEGG pathways were shown in **Supplementary Table 1**
Genes (1319): A4GALT, AACS, AAK1, ABCA1, ABCB6, ABCG1, ABCG2, ABCG5, ABI2, ABI3BP, ABL1, ABR, ACACB, ACAP1, ACAT1, ACD, ACE, ACE2, ACER1, ACER2, ACO2, ACP3, ACP5, ACR, ACSL1, ACSL4, ACTC1, ACTN4, ACTR2, ACVR1, ACVR1C, ADA, ADA2, ADAM17, ADAM8, ADAM9, ADAP1, ADARB1, ADCY5, ADIPOQ, ADORA1, ADORA2A, ADORA2B, ADORA3, ADRA1A, ADRA2A, ADRA2C, ADRB1, ADRB2, ADRB3, ADSS1, AGO3, AGPAT2, AGPAT4, AGR2, AGRN, AGRP, AGT, AGTPBP1, AGTR1, AICDA, AIF1, AJUBA, AKAP10, AKAP12, AKAP5, AKAP6, AKAP8, AKR1A1, AKR1C3, AKT1, AKT2, ALAS2, ALCAM, ALDH1A2, ALDH1A3, ALDH3A1, ALDH9A1, ALKBH2, ALKBH5, ALMS1, ALOX15B, ALOX5AP, ALYREF, AMACR, AMER1, AMN, AMOTL1, AMPD3, ANKRD26, ANKRD6, ANKRD7, ANXA1, ANXA3, AOC1, AP1AR, AP1S2, AP2B1, AP3B1, APAF1, APC, APLF, APOA2, APOB, APOBEC3C, APOBEC3F, APOBEC3G, APOBEC3H, APOC1, APOD, APOE, APOH, APOL1, APOM, APP, APRT, AQP1, AQP11, ARAP1, ARF1, ARF6, ARFGAP1, ARFGEF1, ARHGAP27, ARHGAP29, ARHGAP4, ARHGEF11, ARHGEF16, ARID4A, ARID4B, ARID5B, ARL1, ARL2, ARL4D, ARL6, ARPC3, ARPC5, ARRB1, ARRB2, ARRDC3, ARSA, ASCL1, ASF1A, ASIC3, ASIP, ASNS, ASPM, ASPN, ASXL1, ATF4, ATG10, ATG9B, ATL1, ATM, ATP11B, ATP5F1B, ATP6AP1, ATP6V0A1, ATP6V0A4, ATP6V0D1, ATP6V1A, ATP6V1B1, ATP7A, ATP7B, ATP9B, ATXN2, ATXN2L, AUH, AURKAIP1, AURKB, AVP, AXIN1, AXIN2, AZU1, B4GALT1, BABAM1, BACE2, BACH1, BAD, BAG4, BAG6, BAK1, BARD1, BASP1, BATF, BAX, BAZ1B, BBC3, BBOX1, BBS2, BBS4, BBS5, BBS7, BBX, BCAR1, BCAT1, BCDIN3D, BCL10, BCL2, BCL2L2, BCL3, BCL9, BCLAF1, BCO2, BCOR, BCR, BDNF, BFSP1, BHLHE40, BICD1, BIN2, BIN3, BIRC2, BIRC5, BLM, BLOC1S2, BLVRA, BMI1, BMP10, BMP2, BMP4, BMP5, BMP7, BNIP3, BPI, BRCA1, BRCA2, BRD4, BRK1, BTBD17, BTG2, BTK, BTN2A2, BTN3A1, BTN3A2, BTRC, C2, C3, C3AR1, C4BPA, C5, C8G, CA9, CACNA1D, CACNB3, CACNB4, CAD, CADM1, CALCA, CALM3, CAMK2B, CAPN3, CAPRIN2, CARD11, CARD14, CARD9, CARS1, CASP3, CASP8AP2, CASQ1, CASQ2, CAV3, CBFA2T2, CBR3, CCAR2, CCDC39, CCDC40, CCDC80, CCL19, CCNB1, CCNB2, CCNB3, CCND1, CCNE1, CCNO, CCPG1, CCR1, CCR2, CCSAP, CD14, CD2, CD209, CD226, CD247, CD274, CD276, CD28, CD2AP, CD300A, CD34, CD36, CD37, CD3E, CD4, CD40LG, CD46, CD55, CD74, CD79A, CD80, CD86, CD8B, CDC14B, CDC25B, CDC34, CDC45, CDCA8, CDH1, CDK2, CDK2AP1, CDK4, CDK5, CDK5R1, CDK6, CDKN1C, CDKN2A, CDO1, CDON, CDT1, CEBPA, CEBPB, CEBPE, CEBPG, CECR2, CELF1, CELF3, CELSR1, CEND1, CENPF, CENPP, CEP120, CEP135, CEP152, CEP250, CEP63, CEP72, CER1, CERS1, CETN2, CFLAR, CHAC1, CHEK1, CHERP, CHKB, CHMP1A, CHN1, CHRD, CHRM4, CHST11, CHUK, CIB1, CIITA, CISD1, CITED1, CITED2, CLCF1, CLCN1, CLCN3, CLEC7A, CLK4, CLN3, CLN8, CLSPN, CLTA, CLTRN, CLU, CMKLR1, CMTR1, CNGA3, CNKSR3, CNOT11, CNOT2, CNOT6, CNOT6L, CNST, CNTN2, CNTROB, COL1A1, COL23A1, COL25A1, COL8A2, COLEC12, CORO1A, CORO1C, COX10, CPAP, CPE, CPEB2, CPEB3, CPLX2, CPT1B, CR1, CREB3, CRIP3, CROT, CRY2, CSF1R, CSF2RB, CSF3, CSK, CSNK1D, CST3, CTBP1, CTC1, CTCF, CTLA4, CTNNA1, CTNNB1, CTNNBIP1, CTNNBL1, CTR9, CTSB, CTSC, CTSG, CTSH, CTSK, CTSS, CTU2, CUL4B, CX3CL1, CX3CR1, CXCL10, CXCL11, CXCR3, CXCR4, CXXC4, CYBA, CYBB, CYFIP2, CYP11A1, CYP1A2, CYP26A1, CYP27B1, CYP2A6, CYP3A4, CYP3A5, CYP4A11, CYTH2, CYTH4, DAB2, DAB2IP, DAGLA, DAGLB, DAND5, DARS2, DBH, DBN1, DCLRE1B, DCLRE1C, DCSTAMP, DCTN4, DCXR, DDIT3, DDOST, DDR2, DDX17, DDX23, DDX39B, DDX41, DDX6, DEDD2, DEK, DENND1A, DENND4B, DENND5A, DERL1, DFFA, DGKI, DGUOK, DHRS9, DHX58, DICER1, DIO1, DISC1, DLL1, DMBX1, DMC1, DMD, DMRTA1, DMTN, DNAAF1, DNM2, DNMT1, DNMT3A, DOC2A, DOCK2, DOT1L, DPCD, DPM1, DPP4, DRD1, DSC2, DSCC1, DSG2, DST, DTX1, DUOX2, DUSP10, DUSP2, DUSP26, DUSP4, DUT, DVL1, DVL3, DXO, DYNC1I2, DYNC1LI1, DYNLT1, DYRK2, E2F1, E2F7, E2F8, EBI3, ECM1, ECT2, EDEM3, EDN2, EDNRB, EFNA5, EFNB2, EGF, EGFLAM, EGR1, EHD1, EIF2B4, EIF4A3, EIF4EBP2, ELANE, ELF4, ELF5, ELMO1, ELMO2, EMX2, ENAH, ENPP1, EOMES, EP300, EPAS1, EPB41L5, EPHA2, EPHA7, EPHB2, EPHB3, EPRS1, EQTN, ERBB2, ERBIN, ERCC5, ERCC6, ERCC6L2, ERCC8, EREG, ERI1, ESCO1, ESR1, ETHE1, ETV2, ETV5, EXTL3, EYA1, EYA3, EZH2, F10, F12, F2RL1, F3, F7, FADD, FAF1, FAN1, FANCD2, FANCM, FAP, FARP1, FARP2, FAS, FBL, FBP1, FBXL15, FBXO22, FBXO5, FBXW7, FCER1G, FCER2, FCGR1A, FCGR2A, FCGRT, FCN1, FEN1, FER, FGD1, FGD4, FGF10, FGF18, FGF2, FGF21, FGF8, FGFR1, FGFR2, FGR, FIG4, FKBP1B, FLCN, FMN2, FMO2, FOLR2, FOXF1, FOXH1, FOXJ1, FOXM1, FOXN1, FOXN2, FOXO1, FOXP1, FOXP3, FRMD4B, FTO, FURIN, FUT7, FXN, FXR1, FYB1, FYN, FZD1, FZD2, FZD7, FZR1, G0S2, GAA, GAB2, GAD1, GAD2, GALK1, GAMT, GAPVD1, GAR1, GAS2L1, GATA3, GATA6, GCC2, GCGR, GCLM, GDF9, GEMIN7, GFI1, GFPT1, GGTLC1, GHR, GHRL, GIGYF2, GINS1, GINS2, GINS4, GK, GLI2, GLI3, GLIPR2, GLIS2, GLTP, GLUD1, GLUD2, GLUL, GM2A, GMIP, GMPPA, GNAS, GNAT2, GNB1, GNL1, GNPDA1, GNRH1, GPD1L, GPM6A, GPR183, GPR55, GPR65, GPX1, GRAP2, GRB10, GRB2, GREM1, GRHPR, GRK2, GRK6, GRM7, GRN, GSK3A, GSS, GSTA1, GSTO1, GSTP1, GTF3C4, GTSE1, GUCA1B, GZF1, GZMA, GZMB, GZMH, GZMM, H2AX, HARS1, HAX1, HBB, HCK, HCLS1, HDAC1, HDAC2, HDAC3, HDAC4, HDAC6, HDAC7, HECTD4, HERC1, HES1, HES5, HES7, HEXA, HEXB, HEXIM1, HEY1, HEY2, HFM1, HHEX, HIF1A, HIPK2, HK2, HLA-DOA, HLA-DPA1, HLA-DQA2, HLA-DQB1, HLA-DRA, HLA-E, HMGA1, HMGA2, HMGCR, HMOX1, HOOK3, HOXA11, HOXA13, HOXA3, HOXA5, HOXC11, HOXD10, HOXD9, HPSE, HSP90AA1, HTR1B, HTR2A, HTR2B, HTR6, ICAM1, ID2, IDE, IDH3B, IDI2, IDNK, IER3, IFI16, IFI6, IFITM1, IFNG, IFRD1, IFT122, IGF1, IGF2, IKBKB, IKZF1, IKZF3, IL10, IL12A, IL13, IL13RA1, IL17C, IL18, IL1B, IL1RN, IL23A, IL24, IL27RA, IL2RA, IL2RG, IL33R, IL36RN, IL4R, IL5, IL6, IL7, IL7R, IMMP2L, IMPDH2, ING2, INHBA, INO80, INPP5K, INSIG1, INTS7, IQGAP1, IRF1, IRF3, IRF4, IRF5, IRS2, ITGA2, ITGA4, ITGA5, ITGAL, ITGB1BP1, ITGB2, ITGB3, ITGB5, ITM2B, ITPR2, ITPR3, JAK1, JAK2, JAK3, JAML, JMJD6, JUN, KATNA1, KCNE1, KCNJ11, KCNJ5, KCNN4, KCNQ1, KCTD13, KDM1B, KDM2B, KDM4A, KDM5C, KDM6B, KDM8, KIF13A, KIF1B, KIF22, KIF23, KIF24, KIF26A, KIF2C, KLHL41, KMT2E, KMT5B, KPNB1, LAG3, LAMA1, LAMTOR1, LAT, LAT2, LBP, LCK, LEF1, LEP, LFNG, LGMN, LGR4, LIF, LIG1, LIG3, LILRB1, LILRB2, LIMK1, LMNA, LONP1, LPCAT2, LPXN, LRP6, LRP8, LRRFIP1, LRRK2, LRRTM3, LSM10, LST1, LTB, LUZP1, LY96, LYL1, LYN, LYST, LZIC, LZTS1, MAEA, MANF, MAP2K6, MAP3K14, MAP3K4, MAP3K5, MAP3K7, MAPDA, MAPK1, MAPK3, MAST2, MASTL, MCM2, MCM3, MCM4, MCM5, MCUB, MDH1B, MECP2, MED12, MEGF10, MEIOB, MEIS1, MEN1, MERTK, MESP1, METTL2A, MGME1, MICA, MICB, MICU1, MID2, MINK1, MITF, MLLT3, MLXIPL, MMD, MMP2, MMP7, MMS22L, MNDA, MOCOS, MOCS1, MR1, MRE11, MRRF, MS4A2, MSH2, MSH5, MSH6, MSN, MT3, MYC, MYH10, MYH11, MYL11, MYLK, MYO10, MYO1C, MYO1E, MYO1F, MYO5A, MYO6, MYO7A, MYO9B, MYOCD, MZB1, NAB2, NABP2, NANOG, NBN, NCAPD2, NCAPD3, NCF1, NCF2, NCF4, NCKAP1L, NCOR1, NCR1, NCSTN, NDC1, NDRG1, NEFH, NEFM, NEK11, NEUROD2, NEXMIF, NF2, NFAM1, NFKB1, NFKB2, NFKBIA, NFKBID, NFKBIE, NKX2-5, NKX3-1, NLRC5, NLRP3, NMU, NOA1, NOC2L, NOD2, NOTCH1, NPHP3, NPM1, NPM2, NR1D2, NRL, NRXN1, NTRK2, NUAK2, NUBP1, NUP205, NUSAP1, OCSTAMP, OGA, OGG1, OGT, OR51B5, ORC1, OSR1, OTULIN, OXCT1, OXSM, P2RX1, P2RX7, PAG1, PAK1, PALM, PASK, PAWR, PAX6, PAX8, PCNA, PDC, PDCD7, PDCL3, PDE3A, PDE4D, PDGFA, PDGFB, PDGFC, PDGFRA, PDK1, PDPN, PDXK, PDXP, PEAR1, PEX11B, PEX14, PEX5, PFKFB3, PGD, PGF, PGLYRP1, PHETA2, PHF8, PIAS1, PIAS4, PICK1, PIEZO1, PIF1, PIGU, PIK3AP1, PIK3C2A, PIK3C2B, PIK3C3, PIK3CA, PIK3CB, PIK3CD, PIK3CG, PIK3R1, PIP5K1A, PITX1, PJA2, PKD2, PLA2G10, PLA2G2D, PLA2G6, PLA2R1, PLAC8, PLCB1, PLCE1, PLD2, PLEK, PLEKHF1, PLK1, PLK3, PLPP4, PLSCR1, PLSCR2, PLTP, PLXNB2, POFUT1, POLA1, POLA2, POLD1, POLD3, POLE, POLH, POLQ, POPDC1, POT1, POU2F2, POU4F3, POU5F1, POU6F2, PPARG, PPARGC1A, PPP1R13L, PPP2CA, PPP2R1B, PPP2R3C, PPP4C, PRAM1, PRDM16, PRELID1, PRIM2, PRIMPOL, PRKAB2, PRKACA, PRKCB, PRKCI, PRKCQ, PRKCZ, PRKD2, PRKDC, PRLR, PRMT1, PRPH, PRPSAP2, PRRX2, PRXL2A, PSAP, PSENEN, PSMB10, PSMB4, PSMC3, PSMC6, PSMD10, PSME1, PTEN, PTGER2, PTGES, PTGIR, PTGS2, PTK2B, PTK6, PTPA, PTPN2, PTPN6, PTPRC, PTPRJ, PTPRO, PURA, PUS1, PVR, PYCARD, QPCT, RAB11A, RAB11FIP2, RAB17, RAB27A, RAB31, RAB34, RAB38, RAB39A, RAB3C, RAB3IL1, RAC2, RACGAP1, RACK1, RAD18, RAD21, RAD50, RAD51AP1, RAD51D, RAD52, RAD54B, RAP2B, RAPSN, RASAL3, RASD2, RASGRP1, RASL11A, RBM11, RBM38, RBP4, RBPJ, RCHY1, RECQL, REL, RELA, RELL2, RFC1, RFC3, RFC5, RFTN1, RFWD3, RGS10, RGS12, RGS17, RGS4, RING1, RIPK3, RNF151, RNF168, RNF19B, RNF4, ROCK1, ROR2, RPA3, RRM1, RUNX2, RUNX3, S100A10, S100B, SACS, SASH3, SDCCAG8, SEC22C, SEMA4A, SEMA4D, SEMA7A, SERPINE1, SERPINE2, SERPINF2, SETMAR, SF1, SGO1, SH2D1B, SHARPIN, SHOX2, SIDT1, SIPA1, SIRPG, SIRT1, SIRT6, SIX1, SIX2, SIX4, SKAP1, SKI, SLA2, SLAMF7, SLAMF8, SLC1A2, SLC22A12, SLC25A17, SLC30A1, SLC34A2, SLC36A4, SLC39A13, SLC3A2, SLC40A1, SLC44A1, SLC66A1, SLC6A15, SLCO1A2, SMAD4, SMAD6, SMAD7, SNAP29, SNCA, SNUPN, SOCS5, SOD1, SOD2, SPART, SPEF2, SPN, SPTLC1, SRRT, ST13, STAT1, STAT5A, STAT6, STN1, STX10, STX11, STX5, STX8, STXBP2, STXBP3, SULF1, SUPT6H, SWI5, SYK, TAB2, TACC1, TALDO1, TAP1, TBX1, TBX18, TBX21, TCF3, TCF7L2, TEC, TESPA1, TFPT, TGFB1, TGFB3, THY1, TICAM1, TIMP1, TIMP2, TINF2, TIRAP, TK1, TLR4, TLR6, TLR7, TLR8, TNFRSF10A, TNFRSF10B, TNFRSF21, TNFSF11, TNFSF13, TNFSF15, TNNT2, TP53, TRAF2, TRIM11, TUBA1A, TWIST1, TYROBP, UBA52, VAMP3, VARS1, VAV1, VAV2, VCL, VCP, VRK2, WIPF2, WNT4, WT1, XCL1, XRCC5

Column: oncotarget-09-1063-s002.xlsx-Adipose_GO-Unnamed_1
Caption: pairs of all tissues based on GO terms and KEGG pathways were shown in **Supplementary Table 1**
Genes (1294): ACER2, ADAM17, ADORA2B, ADRA2C, AKAP12, AKAP5, ALKBH3, ALOXE3, AMPD1, APOBEC3H, APOC1, APOE, APOM, APRT, ARFIP2, ARHGAP27, ARHGEF16, ARID4B, ARPC3, ARRB2, ASAP3, ASNSD1, ASPNAT, ATCAY, ATG10, ATG4B, ATP2A2, ATP6V0B, AVP, AVPR1A, BACE2, BAD, BAX, BBC3, BBOX1, BBS2, BCAR1, BCL2, BCL2L1, BCL2L11, BCOR, BIN2, BLCAP, BMP5, BRCA2, BRD4, BRF1, BTK, C1QC, C4BPA, C6, C7, CACNA1A, CACNG3, CALCA, CARD11, CARS2, CASP3, CASP8AP2, CASQ2, CAV3, CCDC40, CCL19, CCNE1, CD247, CD300A, CD36, CD4, CD7, CD74, CD79A, CD86, CDH1, CDK12, CDK5RAP3, CDKN2A, CENPE, CETN2, CFB, CFLAR, CHAC1, CHMP1A, CHRM5, CIAO3, CIITA, CIZ1, CLDN19, CLEC7A, CLOCK, CMPK2, CMTR2, CNN2, CNOT6, CNOT9, CORO1A, COX15, CPEB3, CPT1B, CR1, CRP, CRPPA, CSF1, CSF1R, CSK, CTCF, CTNNA1, CTNNB1, CTNNBL1, CTSH, CTSK, CTSS, CX3CR1, CXCL10, CXCR4, CYB5A, CYBA, CYFIP2, CYLD, CYP1A2, CYP1B1, CYP26A1, CYP3A4, CYP3A5, CYP4B1, CYTH4, DAB2, DAB2IP, DBN1, DBT, DCAF1, DCLRE1C, DCP2, DCSTAMP, DCT, DDX3X, DEDD2, DENND4A, DENND5A, DENND6B, DIAPH1, DISC1, DMD, DNAAF1, DNAAF11, DNAH5, DNM2, DPP4, DSC2, DSG2, DUSP26, DYNLT1, E2F1, E2F7, E2F8, EDN1, EDNRB, EGR1, EHD4, ELANE, ELMO2, ENAH, ENPEP, EOMES, EP300, EPAS1, EPB41L5, EPG5, EPHA1, EPHA2, EPHA4, EPHB3, ERBB2, ERCC6L2, ESCO1, ESCO2, ETV4, ETV5, EVL, EXOSC1, EXOSC4, EYA1, EYA2, EYA3, F2RL1, F7, FANCM, FAP, FAS, FASLG, FASN, FBP2, FBXO8, FCER1G, FCER2, FCGR2A, FCGRT, FCN1, FCN2, FES, FGD1, FGD3, FGD6, FGF10, FGF2, FGF23, FGF7, FGF8, FGFR1, FGR, FLCN, FLT1, FNTA, FOXH1, FOXN1, FOXN3, FOXP1, FOXS1, FTO, FXN, FXR1, FYB1, FYRD1, FZD2, FZD5, FZD7, FZR1, GART, GATA2, GATA3, GATA6, GCG, GDNF, GET4, GFI1, GINS1, GINS4, GIT2, GLI3, GLIS2, GLRX3, GLUD2, GMPR, GNE, GNL1, GNPAT, GNRH1, GOT1, GPC3, GPD1L, GPER1, GPR183, GPR55, GPX1, GRAP2, GREM1, GRIK2, GRK2, GSK3A, GSTO1, GSTP1, GTF3C5, GTSE1, GZMA, HAGHL, HARS2, HBEGF, HCFC1, HCK, HDAC2, HDAC3, HDAC6, HES1, HEXA, HEXB, HEY2, HHEX, HIF1A, HILPDA, HLA-A, HLA-B, HLA-DRA, HLA-F, HMG20B, HMGA1, HMGA2, HMGN1, HOGA1, HOOK3, HORMAD1, HORMAD2, HOXA1, HOXA11, HOXA13, HOXA2, HOXA3, HOXA5, HOXB8, HOXD3, HPGDS, HPN, HRH3, HSP90AB1, HSPBP1, HTR2B, HTR6, HYAL1, ICAM1, ICOSLG, ID2, IDE, IDH1, IDH3B, IER3, IFI6, IFITM1, IFITM2, IFITM3, IFT122, IGF1, IGF2, IKBKB, IKZF1, IL10, IL13, IL13RA1, IL17RC, IL18, IL1B, IL1RN, IL23A, IL2RA, IL36RN, IL5, IL6, IL6ST, IL7, ING2, INHBA, INPP5F, INPP5K, INSR, INVS, IQGAP1, IRF4, IRF5, IRS2, ISG15, ITGA2, ITGA4, ITGA5, ITGAL, ITGB3, ITGB5, ITGB8, ITM2B, ITPR2, ITPR3, JAK3, JAML, JMJD6, KALRN, KAT2B, KATNA1, KATNB1, KCNE1, KCNH2, KCNJ10, KCNK1, KCNMA1, KCNQ1, KCTD5, KDM2B, KDM3A, KDM4C, KDM7A, KDM8, KIDINS220, KIF11, KIF18A, KIF23, KIT, KITLG, KLB, KLHL6, KLK3, KMT2A, KMT5B, KMT5C, KYNU, L2HGDH, LAG3, LAMP1, LAMTOR1, LAMTOR4, LAT, LAT2, LCK, LEF1, LEP, LFNG, LGALS1, LGMN, LGR4, LIF, LIG1, LILRB1, LILRB2, LILRB4, LIMD1, LIMK1, LMCD1, LMNA, LPXN, LRP1, LRP6, LRP8, LRRC32, LRRFIP1, LRRK2, LRSAM1, LTA, LTB, LTF, LY96, LYL1, LYN, LYST, MACF1, MACROH2A1, MAD1L1, MAD2L2, MADD, MAOB, MAP2K6, MAP3K1, MAP3K11, MAP3K4, MAP3K5, MAP3K7, MAP4K2, MAPK1, MAPK7, MASP1, MAST2, MASTL, MCM2, MCM3, MCM4, MCM5, MCM7, MCMBP, ME2, MED1, MED21, MEF2C, MEGF10, MEGF8, MEIOB, MELTF, MEN1, MERTK, METRN, MGME1, MGST3, MIA3, MICA, MICB, MINK1, MIPEP, MITF, MKKS, MKNK2, MLH1, MLXIPL, MMD, MME, MMP2, MMP9, MMS22L, MNDA, MOCS3, MPHOSPH8, MR1, MRE11, MS4A1, MS4A2, MSH5, MSH6, MST1R, MSX1, MSX2, MT3, MTIF2, MTOR, MX1, MYH10, MYH11, MYO10, MYO15A, MYO1F, MYOCD, MYOG, MZT1, NAB2, NAGS, NANOG, NBL1, NBR1, NCAPD3, NCAPG2, NCF1, NCF4, NCKAP1, NCKAP1L, NCOR1, NCR3, NCS1, NCSTN, NDEL1, NDRG1, NEDD4, NEDD4L, NEIL1, NEK2, NELFE, NEU4, NEURL1B, NEUROD1, NEUROD2, NF1, NFAM1, NFATC2, NFKB1, NFKB2, NFKBIA, NHERF1, NINJ1, NIPBL, NKD1, NKX3-1, NKX6-2, NLRC5, NLRP12, NOD2, NODAL, NOS3, NOSIP, NOTCH1, NOXA1, NPAT, NPC2, NPFF, NPM1, NPPA, NPR1, NPY, NR1D1, NR1H2, NR1H3, NR2F2, NRARP, NRG1, NRXN2, NTSR1, NUBP1, NUMB, NUP98, NUPR1, NUSAP1, OAS1, OAS3, OCSTAMP, OGA, OGG1, OMA1, OPN4, OR52D1, ORC1, OSR1, OTUB1, OTULIN, OXA1L, OXSR1, OXT, P2RX1, P2RX4, P2RX7, P2RY1, P2RY11, PAG1, PAIP2, PAIP2B, PAK1, PALM, PAN3, PARD6A, PARP9, PARS2, PASK, PAWR, PAX5, PAX6, PCGF1, PCID2, PCK1, PCM1, PCNA, PCSK2, PCSK9, PDCD7, PDE3B, PDE5A, PDE6A, PDE6B, PDE6C, PDGFB, PDGFC, PDGFD, PDGFRB, PDK3, PDK4, PDPN, PDZRN3, PEAR1, PELI1, PEX11G, PEX6, PF4, PFDN5, PFKFB4, PGD, PGM3, PHACTR4, PHF8, PHIP, PHLPP1, PI4KB, PIAS1, PID1, PIF1, PIGF, PIGN, PIGR, PIGV, PIK3AP1, PIK3C2A, PIK3C3, PIK3CA, PIK3CB, PIK3CD, PIK3CG, PIK3IP1, PIK3R2, PIK3R3, PIN1, PITX1, PKD2, PKD2L1, PKN1, PKP1, PKP2, PLA2G10, PLA2G4B, PLA2G5, PLA2G6, PLA2R1, PLAC8, PLAT, PLCE1, PLCG2, PLD2, PLD3, PLEK, PLK1, PLK3, PLK4, PLN, PLPP3, PLPP4, PLPP7, PLSCR2, PLTP, PLVAP, PLXNA2, PLXNA4, PML, PMS1, PMVK, PNKP, PNMT, PNP, PNPO, PNPT1, POFUT2, POLA1, POLA2, POLD1, POLD2, POLD3, POLD4, POLE, POLE2, POLL, POLQ, POLR2G, POT1, POU2F2, POU3F2, POU5F1, PPARD, PPARG, PPARGC1A, PPID, PPM1B, PPM1F, PPP1R13L, PPP1R3F, PPP1R9B, PPP2CA, PPP2R5D, PPP3CB, PPP4R4, PPT1, PRAM1, PRC1, PRDM16, PRDX5, PRELID1, PREX1, PRF1, PRIM1, PRIM2, PRIMPOL, PRKAA2, PRKAR1A, PRKCB, PRKCD, PRKCE, PRKCQ, PRKCZ, PRKD2, PRLR, PRMT1, PSAP, PSAT1, PSD4, PSENEN, PSMA4, PSMA7, PSMB10, PSMB2, PSMB4, PSMC3, PSMC4, PSMC5, PSMD10, PSME1, PTEN, PTGER3, PTGER4, PTGES, PTGIR, PTHLH, PTK2B, PTK6, PTK7, PTPN1, PTPN2, PTPN22, PTPN6, PTPRC, PTPRJ, PUS3, PXN, PYCARD, QPRT, RAB17, RAB18, RAB27A, RAB31, RAB34, RAB39A, RAB5C, RAC2, RACK1, RAD1, RAD50, RAD51AP1, RAD51C, RAD54B, RAD9A, RAET1E, RAI1, RAMP1, RAMP3, RAPGEF6, RARA, RARG, RASAL3, RASGRF1, RASGRP1, RBM38, RBP4, RBPJ, RC3H1, REC8, RECQL, RELA, RELL2, RELN, REST, RFC2, RFC3, RFC4, RFC5, RFWD3, RFX3, RGCC, RGS10, RGS12, RGS14, RGS17, RGS18, RGS2, RHNO1, RHOG, RHOT1, RIC3, RIMS1, RIPK3, RNASEH2B, RNASET2, RNF10, RNF111, RNF168, RNF169, RNF212, RNF216, RNPEP, ROBO1, ROCK1, ROGDI, ROR2, RORA, RORC, RPA2, RPA3, RPA4, RPE65, RPL3, RPL38, RPS19, RPS27A, RPS6KA1, RPS6KB2, RPSA, RPUSD4, RRAGA, RRM1, RRM2B, RRP8, RSAD2, RSPH9, RTEL1, RTN4, RTN4RL1, RTN4RL2, RUNX1, RUNX2, RUNX3, RYR2, S100A7, S100B, SAA1, SACS, SAMSN1, SASH3, SBNO2, SCAI, SCARB1, SCP2, SCYL2, SDC4, SDR16C5, SEC16B, SEC22A, SELENOS, SELPLG, SEMA4A, SEMA4D, SERINC1, SERPINB9, SERPINE1, SERPINE2, SERPINF2, SETD2, SETMAR, SFRP1, SFRP2, SFRP4, SFXN3, SGIP1, SGO1, SH2D1A, SH2D1B, SH2D3A, SHANK1, SHANK3, SHH, SHOX2, SIAH1, SIDT1, SIDT2, SIPA1L1, SIRPG, SIRT1, SIX1, SIX2, SIX4, SKAP1, SKI, SKOR1, SKP1, SLA2, SLAIN2, SLAMF7, SLAMF8, SLBP, SLC16A9, SLC19A1, SLC1A3, SLC1A4, SLC23A2, SLC25A13, SLC25A26, SLC26A1, SLC27A5, SLC29A1, SLC2A9, SLC30A1, SLC30A4, SLC34A3, SLC39A13, SLC39A14, SLC39A4, SLC3A2, SLC44A2, SLC66A1, SLC6A1, SLC6A15, SLC6A20, SLC6A4, SLC6A7, SLC7A2, SLC7A4, SLC8B1, SLCO2A1, SLCO2B1, SLIT2, SLIT3, SLITRK6, SLN, SMAD2, SMAD3, SMAD6, SMAD7, SMARCAL1, SMARCD3, SMC1A, SMC2, SMC3, SMC4, SMDT1, SMTNL1, SNAI2, SNAP25, SNAPC5, SNCA, SNRNP200, SNRPB, SNX14, SNX25, SOAT1, SOCS5, SOD1, SORD, SORT1, SOX17, SOX18, SOX4, SP7, SPAG8, SPARC, SPHK1, SPI1, SPIDR, SPINK2, SPINT2, SPN, SPP1, SPTBN1, SPTLC2, SPTLC3, SQOR, SRA1, SRC, SRF, SRGAP2C, SRPK1, SRRT, SRSF12, SRY, SS18L1, SSH1, SSR2, STAG2, STAMBP, STAT1, STAT5A, STAT5B, STAT6, STING1, STK17A, STMN2, STMN3, STOML2, STRA6, STRN3, STX11, STX17, STX5, STXBP2, STXBP3, SUFU, SULF2, SULT1B1, SUMF1, SUMO1, SUMO3, SUPT5H, SYBU, SYCP1, SYCP2, SYK, SYNE4, SYT3, SYT4, SYT6, SYTL1, TAB1, TACC1, TACC2, TACC3, TACR1, TACR2, TACSTD2, TAF1, TALDO1, TAOK1, TAP1, TAP2, TARBP2, TARDBP, TARS2, TBC1D10B, TBCA, TBCCD1, TBCE, TBX1, TBX18, TBX2, TBX21, TBX3, TBX6, TCF21, TCF3, TCF7, TCF7L2, TCIRG1, TDRD7, TEC, TERF2, TERF2IP, TET1, TET3, TFAP2A, TFAP2C, TFAP4, TFF2, TFPT, TGFB1, TGFB3, TGFBR2, TGM2, THAP9, THBD, THBS1, THBS4, THG1L, THNSL2, THOC6, TICAM1, TICAM2, TIMP3, TINF2, TIPE2, TIRAP, TK1, TKT, TLR1, TLR10, TLR2, TLR3, TLR4, TLR6, TLR7, TLR8, TMC8, TMED10, TMED2, TMED9, TMEM100, TMEM17, TMEM181, TMEM59, TMEM67, TMF1, TMLHE, TMTC3, TNF, TNFAIP3, TNFRSF11B, TNFRSF12A, TNFRSF14, TNFRSF21, TNFSF11, TNFSF13, TNFSF13B, TNFSF14, TNFSF15, TNFSF18, TNFSF4, TNFSF8, TNFSF9, TNIP2, TNK2, TNNI3, TNRC6B, TOP2A, TOP2B, TP53, TP53BP2, TP63, TPK1, TPPP3, TPR, TPT1, TRADD, TRAF2, TRAF6, TRAP1, TRAT1, TRIM11, TRIM16, TRIM27, TRIM28, TRIM31, TRIM38, TRIM67, TRIM8, TRIM9, TRIP12, TRIP13, TRIP6, TRMT112, TRMT1L, TRPC4, TRPV1, TRPV3, TRPV6, TSPAN32, TTC7A, TTK, TTLL6, TTN, TTPA, TUBA1B, TUBB4B, TUBGCP2, TULP1, TULP3, TUT4, TWF2, TWIST1, TXK, TXN, TYK2, TYMS, TYRO3, TYROBP, UBA52, UBASH3A, UBD, UBE2A, UBE2C, UBE2D2, UBE2S, UBE2V1, UBE4B, UBR5, UBTF, UCHL5, UCN, UCP2, UGT2B4, ULK3, UNC13D, UNC93B1, UNG, UQCC2, URM1, UROD, USF1, USF2, USP1, USP19, USP28, USP47, UVRAG, VAMP1, VAMP7, VAMP8, VARS2, VASP, VAV1, VAV2, VAV3, VCPIP1, VDR, VEGFA, VEGFC, VGF, VIP, VPS33A, VPS33B, VPS37C, VPS54, VPS72, VRK1, VTI1A, WAS, WASL, WDR45B, WIPF1, WIPF2, WIPF3, WNK1, WNT10B, WNT2, WNT3, WNT4, WNT5A, WNT5B, WNT9B, WRNIP1, WT1, WWOX, WWTR1, XCL1, XKR8, XRCC4, XRCC5, XRCC6, YES1, ZAP70, ZBTB1, ZBTB32, ZC3H12A, ZC3H3, ZDHHC21, ZFAND5, ZFP36, ZFP57, ZFPM1, ZFPM2, ZFYVE26, ZNF205, ZNF335, ZNF503, ZNF675, ZNF683, ZNF703, ZP3, ZRANB3

Column: oncotarget-09-1063-s002.xlsx-Adipose_KEGG-Table_S1_2_The_liquid_associated_gene_pairs_sorted_by_their_appearance_times_for_the_Adipose_tissue_at_KEGG_pathways
Caption: pairs of all tissues based on GO terms and KEGG pathways were shown in **Supplementary Table 1**
Genes (178): ABCG5, ACAA1, ACACB, ACP5, ACTB, ADCY7, ADORA2B, AFF1, AGPAT4, AGPS, AHCYL2, ALDH1A3, ALDH3A1, ALDH3B1, AP1G2, AP4B1, ARF6, ARNT2, ARPC1B, ARPC3, ARPC5, ARRB1, ARSB, ASAH1, ASAP3, ATP5PB, ATP6AP1, ATP6V1F, BCAT1, BRCA2, CACNA1F, CACNB1, CAMKK1, CARD11, CCL28, CCNT2, CD28, CD4, CD68, CDK5R1, CETN2, CFL1, CHRNA7, CIITA, CLTA, COL4A3, CRYL1, CTSH, CTSL, CTSS, CTSW, CUL4B, CX3CR1, CXCL10, CXCR4, CYBA, CYFIP2, CYP2E1, CYP2R1, DIAPH1, DNM2, DNMT1, DNMT3B, DOCK2, EIF3I, EIF4A3, ERCC8, EXO1, FASN, FCAR, FCGR1A, FCGR2A, FCGR2B, FGF16, FNTA, FUCA1, GABRA1, GABRA5, GABRA6, GABRG2, GGA1, GGA2, GNAT2, GNB1, GPT2, GPX1, GRB2, GRK3, GSS, GSTA1, GSTO1, GTF2A2, GZMB, HAGHL, HCK, HCLS1, HES1, HEXA, HEXB, HGSNAT, HHEX, HLA-DQB1, HMGA2, HSD17B7, HYAL1, HYAL2, IDS, IKBKB, IL2RA, IL2RB, IL4I1, INPPL1, ITGA5, ITGAL, KCNJ5, KLRC1, LAMP1, LAT, LIG1, LIMK1, LIPA, LTB, LYN, M6PR, MAP3K14, MAP3K5, MAPK1, MCM2, MCM3, MCM4, MCM5, MRE11, MSH6, MYO10, NFKBIE, NUCLEOLIN, OLAH, PAK1, PFKP, PIK3AP1, PIK3CA, PIK3CD, PIK3R1, PIK3R5, PIP4K2A, PIP4K2C, PLA2G12B, PLA2G2D, PLA2G7, PLD2, POLA2, POLD1, POLD3, POLE, POLE2, PPARG, PRH2, PTPN6, PTPRC, RAC2, RELA, RFC1, RFC3, RNASEH2C, SPHK1, STX10, STX4, STX5, STX7, SYK, TCIRG1, TUBA1A, TUBA1B, TUBA8, VAMP3, VASP, VAV1, VAV2

Column: oncotarget-09-1063-s002.xlsx-Adipose_KEGG-Unnamed_1
Caption: pairs of all tissues based on GO terms and KEGG pathways were shown in **Supplementary Table 1**
Genes (155): ALDH3B1, AMDHD1, AP1G2, ATP6AP1, CAMKK1, CHRM4, CTSC, CTSH, CTSS, CXCR4, CYP2S1, DHDH, DNM2, DOCK2, DOT1L, EME1, ERCC8, EWSR1, FCGR2A, FGD3, FN1, FUCA1, FXR1, GABRG1, GGA1, GNAI3, GRIA2, GRIA4, GRIN3B, GSTO1, H2BC18, HCK, HCLS1, HEXB, HLA-DMA, HLA-DMB, HLA-DOA, HLA-DRA, HOXA11, HSPA1L, ID2, IDI2, IDS, IDUA, IKBKB, IL4I1, INPPL1, ITGA5, ITGB3, ITGB8, KCNJ5, LAMP1, LAP3, LAT, LDHAL6B, LFNG, LHPP, LIMK1, LIPA, LTB, LYN, MADCAM1, MAN2B1, MAOB, MAP2K6, MAPK1, MCAT, MCM2, MCM5, ME3, MGST3, MLLT3, MYLK4, NAPSA, NCOR1, NFKB1, NFKB2, NFYA, NPC2, OXSM, PAK1, PDE3B, PDE6A, PGLS, PGM3, PIK3AP1, PIK3CA, PIK3CD, PIK3R5, PIP5K1A, PLA2G10, PLA2G4B, PLA2G6, PLCG1, PLD2, PLD3, PLPP3, POLA2, POLD1, POLD3, POLE2, POLE3, POLE4, PPARG, PRDX6, PRIM2, PRKACB, PSAP, PTPN6, PTPRC, RAB5C, RAC2, RELA, RFC2, RFC4, RFC5, RNASEH2A, RNASEH2B, RNASEH2C, ROCK1, RPA3, RPA4, RPS6KB2, SCIN, SDS, SELENOI, SGSH, SIX4, SLC4A5, SPI1, STAT5A, STX5, SUMF1, SYK, TAF9B, TCIRG1, TICAM1, TICAM2, TLR4, TM7SF2, TNFRSF11B, TNFRSF13C, TNFRSF21, TNFSF14, TP53, TUBA1A, TUBA1B, TUBA1C, TUBA8, VAV1, VAV2, VAV3, VTI1A, WAS, WNT9B

Column: oncotarget-09-1063-s002.xlsx-Artery_Tibial_GO-Table_S1_3_The_liquid_associated_gene_pairs_sorted_by_their_appearance_times_for_the_Artery_Tibial_tissue_at_GO_terms
Caption: pairs of all tissues based on GO terms and KEGG pathways were shown in **Supplementary Table 1**
Genes (410): AACS, ABAT, ABCB11, ABCB6, ABCC2, ABCC3, ABCG1, ABR, ACAD8, ACAT1, ACSS2, ACVR1, ACVR1B, ADA, ADAM8, ADAM9, ADCYAP1, ADH1A, ADH1B, ADH5, ADIPOQ, ADK, ADM, ADORA1, ADRA1B, AGTR1, AIF1, AJUBA, AKR1B1, AKR1C3, ALAS1, ALB, ALDH1A3, ALDH4A1, ALDOA, ALG11, ALKBH1, ALKBH3, ALKBH5, ALOX12, AMPD1, AMPD2, ANG, ANK2, ANKRD1, ANKRD2, ANO6, APBB1, APOA1, APOA2, APOC3, APOD, APOE, APOM, AQP1, AQP2, AQP3, AR, ARG1, ARHGEF10, ARIH2, ARRDC3, ASCL1, ATF6, ATP10D, ATP2A1, ATP7A, ATRAID, AURKB, AVP, AVPR1A, AVPR2, AZU1, BBS7, BCL2, BCL2L11, BDH1, BDNF, BEST1, BHLHE41, BHMT2, BLVRA, BMP4, BMP7, BMPR1A, BRD4, BRMS1, BTG1, C2CD5, CAD, CADPS2, CAPN3, CARD9, CASK, CAV1, CCL19, CCL2, CCL24, CCNB1, CCND1, CCR2, CD1B, CD274, CD300A, CD36, CD38, CDC25A, CDK2AP1, CDK5, CDK5R1, CDK5RAP2, CDKN1B, CDKN2B, CELF3, CEND1, CER1, CHEK1, CHP1, CHPT1, CIB1, CITED2, CLASP2, CLOCK, CLP1, CLSPN, CMPK1, CNNM2, COMP, COMT, CPEB1, CROT, CST1, CST3, CTNNBIP1, CTR9, CUL3, CXADR, CXCR5, CYP11A1, CYP11B1, CYP17A1, CYP27B1, CYP2D6, CYP3A4, DAB2, DAB2IP, DCC, DDX39B, DGCR8, DHDH, DICER1, DIO1, DIO2, DKK3, DLL4, DLX2, DMD, DNA2, DNAAF3, DNAJC10, DRD1, DTYMK, E2F1, ECRG4, ECT2, EDA, EDN1, EDNRB, EGFR, EIF2AK2, EIF2B2, ELOVL6, ENG, ENPP1, EPHB1, EPOR, ERCC1, F10, F2R, F2RL1, F3, FA2H, FABP4, FAN1, FBL, FBXO31, FEM1B, FGF10, FGF2, FGF7, FGFBP3, FGFR2, FGFR3, FGFR4, FIG4, FIS1, FITM2, FLCN, FNIP1, FOS, FOXA1, FOXH1, FOXL2, FUCA1, FUT1, FUT7, FYRD1, FZD1, FZD4, GAL3ST1, GATA3, GATA6, GATC, GBP1, GCGR, GFI1, GHR, GHRL, GJA1, GJC1, GLI3, GLMN, GLS, GLTP, GPD1, GPD1L, GPM6B, GREM1, GTF2A2, GTPBP4, HAX1, HCRT, HDAC9, HEY1, HEY2, HIF1A, HLCS, HOGA1, HOXA1, HOXA5, HP, HPSE, HSD17B6, HSD17B7, HSF4, HTR1B, HTR2B, HTR3A, HTT, HYAL1, HYAL2, ICAM1, IDH1, IFIH1, IFIT2, IFIT3, IFITM1, IFNA5, IFNG, IFT122, IGF1R, IGFBP5, IHH, IL12RB1, IL1B, IL1RN, IL27, IL4, IL6, ILK, IMMT, INHBA, INO80, INPP1, INS, INSM1, IREB2, IRF4, ITGB1, ITGB1BP1, JAML, JUN, KCNA5, KCNJ1, KCNQ1, KDM7A, KIF23, KIT, KLF2, KLF4, KLF9, LAMB2, LCN2, LHX6, LHX9, LIAS, LIF, LPCAT1, LPCAT2, LRP1, LRP5, LRP8, LRRK2, MAB21L2, MAML1, MAP7, MAPDA, MAPK11, MAPK12, MATN1, MCAM, MEF2C, METAP1, MGARP, MKKS, MMAA, MMP7, MPV17L, MSX1, MT3, MYLK3, NAE1, NAGPA, NCKAP1, NCKAP1L, NCOA1, NEK2, NFIB, NFKBIA, NKX3-1, NOP14, NOS2, NOX1, NPAS3, NR1H2, NRP1, NRP2, NRXN1, NTF3, NUPR1, OXT, P2RX4, P4HA1, PAPSS2, PARM1, PARP1, PAWR, PCYOX1, PDGFRA, PF4, PHACTR4, PIK3C2B, PKD2, PLA2G10, PLA2R1, PLCB1, PLSCR4, PLXNA4, PLXNB1, PML, POFUT3, PRELID1, PRKCZ, PRKD1, PTGS2, RAB27A, RAD23B, RARA, RARB, RASL11A, RBP4, RECK, RIGI, RYR2, SDC2, SERPINE1, SERPINE2, SFRP1, SFSWAP, SIX1, SLC16A10, SLC17A3, SLC1A4, SLC25A17, SLC26A1, SLC35A3, SLCO2A1, SLCO2B1, SLCO3A1, SLCO4A1, SMAD1, SMAD3, SRD5A1, SRSF6, STAR, STAT6, STIM1, STT3A, TALDO1, TCTN1, TIRAP, TNFRSF11A, TNFRSF14, TNP1, TRAF2, TRIM11, TRPV2, UCK1, UCK2, WNT2

Column: oncotarget-09-1063-s002.xlsx-Artery_Tibial_GO-Unnamed_1
Caption: pairs of all tissues based on GO terms and KEGG pathways were shown in **Supplementary Table 1**
Genes (406): ADH5, ALDH5A1, ALOX15, AMPD1, AMPD3, ANKRD1, APOM, AQP5, AQP9, ARHGAP21, ASCL1, ATIC, ATP2B4, ATP7B, AURKB, AVPR1A, BCHE, BCL2, BLVRB, CA2, CALB1, CCL24, CD1D, CD300A, CD44, CDKN1A, CELSR2, CHEK1, CLN3, CMA1, CNTN2, CPEB2, CPS1, CREB3, CRYZ, CSRP3, CYP11A1, CYP3A4, CYP3A5, CYP4F12, CYP7B1, CYP8B1, DAB2IP, DBH, DCXR, DDX39B, DDX3X, DGUOK, DIO1, DNAAF11, DNAJC2, DPYSL2, EGFR, EGR1, EPO, F2RL1, F3, FER, FGF10, FGF23, FGF7, FGFR4, FOLH1, FOS, FOXL2, FTO, FUT2, FUT7, FUT8, FZD1, GAPDH, GATA3, GFAP, GH1, GHRL, GLI1, GLI2, GNMT, GNPAT, GOT2, GRM6, GSTM3, GUK1, HBEGF, HDAC2, HES5, HEY2, HEYL, HIBCH, HILPDA, HLX, HMGCS1, HMOX2, HNRNPK, HOXB2, HPN, HRH3, HSD17B1, HSPA5, HTR3A, HTR4, HTT, HYAL1, HYAL2, HYAL3, ID2, IDH2, IFIH1, IKBKB, IL5, IL6, INHBB, INS, INSIG2, INVS, IRF4, ITGA2, ITPR3, KDM3A, KIT, KLF2, KLF4, KLHL41, KPNA2, LAMA1, LDHC, LHX6, LHX9, LIF, LIPE, LIPT2, LPAR1, LSM11, LTF, LYN, MAP2K5, MAP3K12, MATN1, MCL1, MCUR1, MED1, MEF2C, MEFV, MEGF10, METAP1, MFGE8, MGARP, MKKS, MSTN, MT1G, MYADM, MZB1, NAA60, NCF2, NCMAP, NELL1, NETO1, NGF, NGFR, NHERF1, NKX2-1, NKX3-1, NLK, NLRP3, NOD2, NODAL, NOG, NOS3, NOTCH1, NPAS3, NPC2, NPHP3, NPPC, NQO1, NR1D1, NRG1, NRP1, NRP2, NTHL1, NTRK1, NTRK3, NUDT16, NUMB, OPHN1, OPN4, OTC, OXCT1, OXT, P2RX4, P4HA1, PAFAH1B2, PAX6, PCSK5, PDCD6, PDE2A, PDE4D, PELI1, PEX5, PF4, PHF2, PHF8, PHKG2, PID1, PIGR, PIK3C2B, PIK3R1, PIK3R3, PIWIL2, PLA2G1B, PLA2G4A, PLA2G5, PLAGL2, PLCB1, PLVAP, PLXNA4, PMM1, PNPLA2, PNPO, POMC, POR, PPARG, PPARGC1A, PPP1R10, PRAM1, PRC1, PRDX2, PRG4, PRKCZ, PRKD1, PRKD2, PRKG2, PRMT1, PRODH, PRPF19, PSTK, PTPN2, PTPRO, QRSL1, RAB17, RAB7A, RALBP1, RANBP1, RAPGEF3, RARG, RARRES2, RBKS, RBP1, RBP4, REEP2, REL, REST, RETN, RFK, RGCC, RIPK1, RIPK2, RIPK3, ROBO2, S100A7, SALL1, SBDS, SCARB1, SCGB1A1, SCLT1, SCN5A, SDR16C5, SEMA3A, SERPINC1, SERPINE1, SERPINF2, SFRP1, SGIP1, SHANK3, SHH, SIK1, SIRT1, SIRT3, SIX1, SKI, SKIC8, SKIL, SLC22A17, SLC23A1, SLC25A1, SLC25A42, SLC26A8, SLC30A1, SLC34A2, SLC35B4, SLC36A2, SLC37A4, SLC3A2, SLCO2B1, SLCO4C1, SLIT3, SMAD2, SMAD3, SMAD4, SMPD4, SMYD1, SNAI2, SNCA, SNTA1, SNX1, SOAT1, SOD1, SOX5, SOX6, SPNS2, SRC, SRD5A1, SREBF1, SRF, SRRT, SRSF12, STAR, STARD3, STAT1, STAT6, STIM2, STRA6, STT3B, STXBP5L, SULF1, SULF2, SULT1B1, SULT2B1, SYCP2, TACR2, TAF1, TARBP2, TAS2R13, TBCCD1, TBPL1, TBX3, TCF21, TCF7L1, TCTN1, TGFB1, TGFB2, TGM2, THBS1, TICRR, TIMP1, TKT, TLR3, TLR5, TMEM126A, TNF, TNFRSF10A, TNFRSF11B, TNFRSF19, TNFSF11, TNFSF14, TNFSF18, TNFSF4, TNKS, TNNI3, TPO, TPST2, TRIAP1, TRIM11, TRIM38, TRPV3, TSHB, TSPO, TTN, TUBGCP2, TUBGCP6, TUSC2, TWIST2, TYMS, UBE2C, UBTF, UCHL1, UCK2, UCKL1, UCN, UGT8, UNC13A, UTS2, UTY, VEGFA, VGF, VKORC1, VLDLR, WBP2NL, WDR19, WNK4, WNT10A, WNT16, WNT2, WNT4, WNT5A, WNT8B, WNT9A, WRAP53, WRN, XCL1, XKR8, XPC, ZFPM2, ZMPSTE24, ZNF205, ZNF675, ZP3
